Gene lists read by software from the paper's tables and supplementary files (Rummagene). Names were converted to human gene symbols, whatever the organism studied; row order is not kept.

Genes (790): TLR10 CEBPA PDGFB SOCS5 KRAS APOA1 CSF2RB CRABP1 SLURP1 CACNB4 CMTM4 PIK3R1 LIF IKBKG COL1A1 P2RX7 MAPK8 HSPD1 FRZB SOCS3 MAPT AZGP1 CEBPB C1QA C8B IRAK1 PTGFR DEFA5 EDA2R BTK TNFRSF18 TLR2 UBE2N HTR3A TFF3 S100A8 LY86 VCAM1 AHSG IL17C MMP3 MMP1 NOS2 CD300E MYH11 SPP1 ATRN IRF3 LEP MSR1 ANXA3 KLK14 ADIPOQ AOC3 NRG1 TRAF3IP2 MMP15 CREBBP SLC7A5 KIT TLR7 IL11 GRN RPS6KA1 FYN SHH MMP12 IL19 MAP3K3 TNFSF14 IL17RD FAM3D CCL4 OMP PTK2B IL2RA IL5RA C4BPB BDKRB2 TSLP C8G LTB TYMP IL23A BCL6 EPHX2 NCOA1 ACKR1 APCS PLA2G2D FLT4 PRKACA ADORA2A GRIA2 YWHAB APOA4 IL7R FASLG AIMP1 LAMA5 PLA2G7 KITLG CAPS TNFSF9 RPS6KB1 LYN CX3CL1 GHSR CDKN1B IL3RA PDGFRB CD28 REG3G PTPRC BIRC5 CD1D PRDM1 ORM1 LEFTY2 TNFRSF9 TNFSF15 INHBA GSK3A TBXAS1 CX3CR1 HDAC4 CEBPD CCL25 AFAP1L2 GPR68 AREG STAB1 SPN ICOSLG CD69 HEMGN FGF12 PDE4A IL23R HDAC9 VEGFD NAMPT A2M STAT4 MAPKAPK2 IL17RE KRT19 LAMC2 ITGB1 IFNW1 MUC4 TNFRSF4 PDGFD LRP8 NPY XCR1 RIGI BCAN TLR5 HCK ZMYND15 PTPN11 CASP1 RBM24 IL6R JAK3 BAD ENPP3 FLT1 VPS45 BARX2 CCL7 CCL24 F8 ASCL3 ELANE CD3G IFNGR2 CHGA IL15 SPRED2 IL12B C8A TNFAIP6 HDAC5 LTA4H CCL26 MAP2K2 H4C3 LCK CXCL10 RIPK2 NLRP3 PRKCD ADCY3 FPR2 PRTN3 BCL2L1 AOAH SOX11 TNFSF18 NAPSA SOD1 PODXL KRT7 HDAC1 MAPK11 PROK2 IL17RA FOS TNFSF13 CD44 ADRB2 IL15RA CIMAP3 IL18BP NFKB1 SPINK1 TNFSF12 GREM2 TRPM5 HMOX1 CD55 CXCL9 ERBB2 IRF1 IFNA6 FURIN CER1 FAS IL18R1 IL24 BPIFA1 ECSIT IL10RA IL26 ATF2 CCL20 LEFTY1 SAA4 JAK2 TNFRSF1A ICOS CCL16 NFAM1 BPIFB1 C7 CD40 PTGIS AAK1 CYP4F11 CXCR6 CTLA4 STAT5A GDF9 ORM2 IL22 RBM4 PDE4D ITGAL MGLL TNFSF11 CHRNA7 PTGS1 BMP8B C9 CCR8 CFHR5 RORA CCL13 CKLF IL13 AXL S100A12 IL33 PDE4C TMPRSS2 CCL22 STAT6 CCR7 BMP15 ADRB1 PECAM1 PTGS2 ABCF1 TGFB2 HES6 ALOX15 CD46 RPS6KB2 THBS1 TRAF6 GDF5 HRAS HPGDS VIP SCGB1C1 GAB1 CXCL17 CXCL6 RELA BMP6 CRLF1 BCL2 MAP2K7 MC2R IL17B MYD88 CAMP CYP26B1 NFATC4 VEGFA NLRP12 DUOX1 NFRKB AGT IL1R2 CSF1 SERPINA3 MRC1 ITGB2 IL6ST IL1R1 IL31RA CCL28 CHUK SCGB1A1 CCR3 CMTM3 RAF1 SCUBE1 SDCBP DNAJC8 GAK TRAF3 F2R C1QB IL16 SYK IL3 SIGLEC1 AKT1 BMP3 MMP9 IFNK IFNA5 SFTPA2 GPX4 PTX3 FCER1A GPI GPR17 IL2RB CCRL2 CXCR2 IL9R ALOX5AP FOXP3 KNG1 IFNAR1 CACNA2D1 TXLNA OBP2B PYDC1 GUK1 CCL19 SIVA1 LTF GAP43 MAP3K2 IFNAR2 SIGIRR PIK3CG SERPINA1 TAB1 HSPB2 BMP1 CD86 MAP2K6 PLCB3 MAPK9 IRF7 IFNA1 TREM2 IFNL2 IKBKB TIMP1 NOX4 CYBB SRC OLR1 CCL11 MBL2 TNFRSF1B IL36R PYCARD CXCL11 ICAM1 FLT3LG BPIFB4 CCND2 EPO PIK3CD BMPR1B TMSB4X NLK EBI3 KLK15 IL17RC PLCB2 REL IL18RAP CFHR1 C3AR1 CPA3 EP300 SOCS2 IL12A SELE CDHR3 MAP2K4 SQSTM1 PTPN6 BABAM2 MUC2 C1R CCR2 IL2RG LTA F3 TPST1 IL5 IL12RB1 MYL9 LTBP4 PIK3R2 BCL10 PRKCZ CHST4 NUP85 PLP1 CSF2 PGLYRP1 IFNA8 OSM TRPV1 CMTM2 SHC1 ACE2 CFP ZAP70 TNFSF8 S100B TNC INS SELENBP1 TNFSF10 IL17RB KLRG1 TOLLIP PLCD1 TIMP2 FN1 CCL21 IL27 GATA3 TWIST1 KDR LILRB1 MGP UBE2D2 ZFP36 TNFSF4 CMTM1 CSF3 RAPGEF1 CD180 LY75 PDGFA TP53 BMP2 C5 IL10RB CR1 GDF15 TREM1 CD163 CCL1 CCL17 LYPD2 CD79A VEGFC IFNL1 PPARG CXCL3 FES C6 CASC3 CXCR4 MAP3K1 C1S YWHAQ IGFBP4 PLCB4 TLR6 CDKN1A KRT5 COL3A1 HBEGF IL13RA2 MEFV IL4 EGFR PRDX5 CLU CDO1 IL7 LEPR PROCR LAMC1 IBSP IL1RAP PPBP JUNB IRAK2 PRG2 PDE4B NMI NFE2L1 MMP13 TAB2 IRS1 TAB3 BDKRB1 ANGPT1 PARP4 REG1A CLDN5 CACNB2 MYC PDGFRA TIRAP IL12RB2 IFNA4 CD4 IFNB1 MAP2K1 BMP4 PELI2 MMP2 GRB2 NR2F6 SAAL1 C3 MAPK3 CCR1 TYK2 CDK5 TGFB1 RYR1 GDF6 GDF10 PIK3CA ELF3 GSK3B CMKLR1 INHA NFKBIB VCAN IL20 FGF10 MDK TBP IL17F GDF3 MAP3K7 CD40LG TF CNTFR CCL18 CXCL2 PLA2G2E CCL3 NODAL FABP4 SOS1 RPS6 TNFAIP3 CFI CCK ERMAP DCN NFATC3 CDIP1 TNFRSF25 F2RL1 TLR4 IFIH1 TNFRSF19 AZU1 IL21 CCR5 PLA2G4C IK PLCG2 IL1RN CCR9 STAT3 CCL2 FAM3B CISH LTC4S JUN TNF LAMB2 BLNK JAK1 CCL27 VEGFB GATA2 KLK1 IFNA16 IL18 IL25 YWHAZ PLP2 COL2A1 PDGFC TRAP1 INHBB BMP5 NFKBIA C4BPA IL22RA2 DCX HGF MAPK14 LTB4R HAVCR2 IL22RA1 TP63 CCR4 KLKB1 LTBR ITCH ALOX5 IL4R AGER SLPI TNFRSF11B PTEN CLCF1 DEFA6 ZNF675 CFTR PLCG1 IL17A CRP AQP3 VAV1 FCGR3B MAG STAT1 DOK2 S100A9 CCR6 CBL STAT5B IRS2 CFD IL2 SECTM1 COL1A2 CD80 IL32 MALT1 SPRED1 ANXA1 INPP5D JARID2 ABCB1 RCAN1 GAB2 THBS3 IFNA2 CR2 SERPING1 ARX CMTM6 RHOA IL6 LBP TLR1 IL21R CD74 C1QC CXCR1 ERBIN DLX1 RETN SCGB3A1 F2 FPR1 AIF1 NCAM1 SPINK4 CALCA MAPK1 KRT17 NR3C1 ANGPT2 IFNG IL9 BMP8A IFNGR1 CD274 MASP1 SERPINB3 TACR1 IL1A ELK1 GLMN CD2 NCR3 WNT16 CXCL14 GDF11 GDF2 FOXO3 IFNE BMP10 DCLK1 B4GALT1 SP1 NEUROD1 RAC1 FOXJ1 CXCL8 CMTM5 CXCL5 IL27RA CCND1 SH2B2 MMP11 IL1RAPL2 ITGB6 CDHR1 PPIA IL33R NDST1 TNFSF13B AGTR1 IRAK4 CCL8 CCL5 GAL PRKCA MMP25 TGM2 IFNA7 OLFM4 SFTPB LAMB1 PTN APOE FLNA CDK9 CRKL TNFRSF14 CXCL13 PTGES IRAK3 BCL2A1 PXMP2 BMP7 CFH DUOX2 IPO8 OBP2A KRT1 NFX1 MSLN TLR3 APOL2 PLA2G5 MARCO IL10 MMP14 PELI1 EREG
Column: 12967_2022_3345_MOESM2_ESM.xlsx-IAD199521_4-Name
Caption: Nasopharyngeal swabs were collected in viral transport media (VTM). Nucleic acid was extracted from **2**  Additional file 2. Listing of inflammation-related and COVID-19 implicated genes in custom Ion AmpliSeq RNA panel

Genes (793): BMP6 EDA2R SQSTM1 CFD TRAF3IP2 NAPSA CCL8 IFNGR2 HDAC9 RPS6 KRT19 TLR5 LRP8 PTGS1 GRB2 C4BPA LEFTY2 CKLF NFRKB DNAJC8 IFNB1 HGF ZNF675 IFNA16 CCK C1QB ADCY3 PROCR CEBPD CPA3 CSF2RB JUNB SP1 EBI3 FN1 CMTM2 CD74 PLCB4 TNFAIP6 CCL20 CCR6 IFNL1 CD55 H4C3 TNFRSF19 AIF1 LTA4H TRPM5 MAPKAPK2 BMP15 MAG C8G KLK14 ECSIT IL17RA CCL27 CD3G IRAK4 IL33 TNFSF13B PTPRC DCLK1 FCER1A MAPK9 MAP3K2 NOX4 CCR7 CXCR2 PDGFRB ITGB2 CRLF1 SLURP1 IL36R PIK3R1 IFNGR1 IRS2 BMP1 RELA CLU MMP2 ANGPT2 HAVCR2 NCR3 ERMAP TBP CSF2 MDK FOS SOS1 SPINK4 PDE4B NR3C1 MUC5B BARX2 MAP2K7 IBSP B4GALT1 LCK TNFSF9 TNFSF11 VEGFC PDGFC CD69 MBL2 SYK C8B IKBKB IL3 BAD SPN PELI1 FASLG FLT4 IL17B IL1R1 LTF GLMN TBXAS1 IL6ST BIRC5 NFE2L1 IL17A NAMPT MAP3K1 CXCR6 UBE2D2 CIMAP3 CD180 AFAP1L2 CD4 C4BPB IL17RC SFTPA2 TNFSF14 REG1A AAK1 FOXP3 AHSG ICAM1 A2M PPIA NPY GPI IL17C IK NLRP3 BABAM2 PDE4D IFNA5 MEFV DCN CDHR3 GDF2 MSR1 CD79A BPIFB4 NFATC4 PIK3CA ASCL3 SERPINA1 RAC1 MAP3K3 MMP3 IL6 GREM2 THBS1 PTGES NLRP12 CCL18 CD44 PDGFRA CD80 KLK15 CD274 IL9 VEGFB LTB4R PLCB2 CCR3 LTBR WNT16 MAPK8 AOC3 NCAM1 FPR2 TLR2 NR2F6 APOA4 PRDM1 HSPD1 PRKCZ CD2 STAT4 CCR5 IL10 IFNA1 SIVA1 INS MUC4 APCS ADIPOQ GAB1 CCRL2 MARCO PLA2G2D CD40 PLCB3 OBP2A IL23R IL1RN GRN IFNE RHOA CRABP1 IFIH1 LY75 KRT17 IL27 ORM2 IL31RA NEUROD1 CXCL2 PLA2G4C NLK ARX MAP2K4 EREG LTC4S IRAK1 CFHR1 ADRB2 F8 PDGFB SFTPB IL12RB2 TNFSF18 BLNK IL4R ERBIN CCL25 MYC TF IL12RB1 MMP1 IFNA2 CCL1 IL16 IL17RB TSLP CMTM4 IL33R CDIP1 OBP2B IL1RAPL2 GPX4 IL17RD MAP2K6 BCL6 ANXA1 TLR3 BMP7 FOXJ1 IFNA8 CCR1 CX3CL1 MYD88 TIRAP CCL28 C1QA NODAL TYMP NCOA1 TREM2 PLA2G7 CDO1 SOX11 MMP11 IL22 PTK2B JUN CXCL6 CCR8 TRAF3 ALOX15 CEBPA TNC TOLLIP BCL10 CD28 TNFRSF1B S100A12 IL26 IKBKG IFNW1 CLCF1 C3AR1 PLCG2 FAM3D HDAC1 CXCR1 SPRED1 MYL9 CXCL10 PYCARD CFHR5 IL18BP GDF9 IL1B IL2 GSK3B GPR68 BMP5 CCL22 CCL5 CMTM3 BMP4 REL SCUBE1 BMP3 PDE4C IL10RB CD300E CRKL HBEGF CXCL13 RBM24 FRZB CCL3 VCAM1 OSM CFI SH2B2 TNFRSF11B CSF1 HPGDS IL1RAP RBM4 PXMP2 CFTR TXLNA CCL24 ICOS CCL2 HDAC5 INPP5D EP300 SRC AGER NFKBIA FLNA MGP ZFP36 HCK CD40LG GRIA2 BMP8B ZMYND15 FYN TAB2 ORM1 CCL11 AZU1 TPST1 NDST1 TMSB4X TNFSF12 ERBB2 LAMB2 KITLG LAMC2 SERPINB3 ELANE TNFRSF4 C1QC GPR17 RORA MMP14 TNF COL2A1 MMP13 TNFAIP3 KRT7 PIK3R2 LAMA5 ANGPT1 UBE2N IFNA7 XCR1 STAT6 CCR2 LY86 PRG2 BPIFB1 GDF10 VEGFD SELE REG3G CAMP SDCBP COL3A1 GDF6 IL2RG FLT1 SOCS2 BMP10 BMP2 ACKR1 ABCF1 ABCB1 TNFRSF14 C7 MAPK11 IL1A FLT3LG CHUK RCAN1 PTN NOS2 AQP3 VCAN YWHAZ PTGS2 MAPK3 DUOX2 IL5RA AXL SOCS3 EPO IFNAR1 STAT5A ZAP70 CACNB2 IL15RA CDKN1A HDAC4 LTA TNFRSF18 IL25 RPS6KB2 IL23A F2 ICOSLG TLR1 VAV1 TIMP2 CLDN5 SERPINA3 CASC3 PPBP IL20 GAB2 LEPR BCAN CCL7 PTGFR IL24 FOXO3 SLPI CALCA CXCL3 TACR1 IFNAR2 CCL19 CISH SCGB1C1 IL15 AKT1 JAK3 TMPRSS2 C3 SOD1 C9 IPO8 LAMB1 CXCL8 GATA3 SERPING1 CYP4F11 KDR EPHX2 HSPB2 APOL2 TNFSF10 CCR9 STAT1 IL11 MASP1 TAB1 AIMP1 PRKCA GDF3 KRT1 ALOX5AP PDGFA HRAS F2RL1 PLP1 CD1D CDK5 TLR4 GUK1 THBS3 PELI2 ANXA3 TREM1 IL19 GAK C1S PYDC1 YWHAB TNFSF4 AOAH MAP3K7 TRAP1 CD46 IL7 LIF VIP TLR7 CX3CR1 CMTM1 CFP PTGIS CEBPB IL13RA2 STAB1 IL18R1 IL6R CXCL9 KLRG1 MAP2K1 IFNL2 KLKB1 S100A9 BCL2A1 CACNA2D1 C1R SAA4 IRF1 IL9R IL18 DEFA6 CXCL17 HMOX1 CER1 TNFRSF1A CCND2 IRF3 CTLA4 PTX3 MRC1 HES6 BDKRB1 NFKBIB CCL4 BPIFA1 ATRN CDHR1 BTK IL13 OMP AZGP1 GAP43 AREG IL32 SECTM1 BMP8A ITGB1 DEFA5 LEP CCL26 DLX1 IL12B SHH VEGFA IRAK3 IL17RE PIK3CG IFNK CAPS IL27RA INHBB PDE4A HEMGN IL2RA IL4 DUOX1 IL7R PLA2G5 C5 IL18RAP ITGAL CSF3 CMKLR1 IFNA6 SELENBP1 IFNG MAPK14 CHRNA7 TNFSF15 FGF10 IL21R COL1A2 BMPR1B APOE TGFB1 SCGB1A1 CXCR4 CR2 CHST4 PTPN6 LTBP4 SHC1 TNFRSF9 RAPGEF1 LYN ITCH NUP85 IL21 LAMC1 PLCG1 PARP4 RAF1 IL1R2 PRKACA IL2RB KRAS GDF11 IRF7 TWIST1 JAK2 PRDX5 PLCD1 IRAK2 APOA1 PLP2 S100A8 CYBB SIGIRR IFNA4 MAPK1 CD86 TNFSF8 TNFRSF25 GDF15 F2R INHBA ENPP3 ELK1 RYR1 CACNB4 PIK3CD SPRED2 GATA2 TYK2 FABP4 CDK9 NFKB1 COL1A1 MMP15 AGTR1 CXCL14 FURIN FES RPS6KA1 PTEN PODXL YWHAQ SAAL1 IGFBP4 CCL16 DOK2 IL22RA2 KIT TLR6 SPP1 GSK3A ADRB1 TP63 LYPD2 BMP2K LILRB1 CCR4 PRKCD DCX RPS6KB1 F3 CR1 MYH11 C6 CCL17 PRTN3 MMP12 ADORA2A MC2R MAP2K2 OLFM4 TP53 PTPN11 SPINK1 AGT P2RX7 ACE2 TGFB2 SCGB3A1 CHGA RIPK2 CXCL11 CCL13 HTR3A CBL CCL21 KNG1 LTB FAS LBP CASP1 MALT1 KRT5 TNFSF13 TFF3 CRP BDKRB2 CYP26B1 IRS1 ATF2 S100B NFATC3 TGM2 PDGFD CMTM6 GAL TIMP1 CFH CMTM5 GHSR IL10RA FPR1 NFX1 CREBBP ITGB6 SLC7A5 IL5 SOCS5 VPS45 INHA JAK1 LEFTY1 CD163 ELF3 NFAM1 SIGLEC1 IL12A ALOX5 MSLN IL22RA1 RIGI PECAM1 EGFR TRPV1 FCGR3B FAM3B OLR1 PPARG FGF12 STAT3 MMP9 RETN JARID2 NRG1 NMI MMP25 MAPT PLA2G2E TLR10 KLK1 TAB3 PGLYRP1 MGLL TRAF6 BCL2 IL3RA CCND1 CNTFR GDF5 IL17F C8A STAT5B CDKN1B MUC2 BCL2L1 CXCL5 PROK2
Column: 12967_2022_3345_MOESM2_ESM.xlsx-IAD199521_4-Gene_Symbol

Genes (793): S100A12 CCL18 GPX4 BMP6 DEFA6 BMP8A CDHR1 EP300 IL17RE AXL SCGB3A1 CALCA CRP SFTPB NFATC4 GPR17 CACNB4 TLR1 MAP2K1 BMP8B S100A8 IGFBP4 YWHAQ DUOX2 OMP PDGFRA IL4 ALOX15 PLCG1 CACNB2 IL33R CCR2 TYMP LYN PTK2B MAP2K7 TOLLIP KLRG1 KRT7 PDE4B CD69 IRAK3 MGLL MMP12 CXCL9 SIGLEC1 PDE4A CR1 COL3A1 RBM24 SP1 CDK5 ERBB2 RAF1 RORA IL10RB CXCR4 NUP85 GATA2 HDAC4 LAMC1 AAK1 S100B PTGS2 FCGR3B CSF2RB KLKB1 PROK2 AZGP1 LTBR MMP9 MMP25 IL4R RPS6KA1 CD28 SOS1 BCL2L1 NCOA1 CYP4F11 EPHX2 CCL19 LY86 ELK1 YWHAB CFH LTBP4 ANGPT2 PPARG FOXP3 PRKACA GLMN OBP2B AFAP1L2 THBS3 F8 TNFRSF11B IL32 BPIFB4 NCAM1 XCR1 IRS1 CSF2 IL31RA CIMAP3 PDE4C CFD JARID2 CD4 TLR6 SPINK4 KITLG IL3 MYL9 CLCF1 GPR68 JAK3 C1S TRPM5 ITGAL CD44 CMKLR1 PELI1 RIPK2 CCL11 IL17F PLP1 C1QA FAM3D VCAN MAPK14 IFNGR2 CCR7 TREM1 HSPD1 CLU CXCL11 C1QB B4GALT1 GDF9 GDF10 CCL27 FPR1 IL15 IL17RD VAV1 CCL22 IFNGR1 MMP3 IRF7 CRABP1 PGLYRP1 TNC PYCARD TNFSF18 C4BPA IFNA4 IL2RG TNFSF13B GAB1 CSF3 CRKL HGF IRAK2 TNFSF9 CFP VEGFD CD1D GPI IL17RC MASP1 STAT5A MSLN BCL10 PIK3CD AIF1 ADCY3 FYN IL27RA IL26 SDCBP FGF12 CD55 MMP15 APOE C8G CXCL2 ICOSLG VEGFB PDGFB NODAL AKT1 IL11 IL20 SLC7A5 IL22RA2 CAMP IL17RB MMP14 GSK3A LTA SERPINA3 CHUK LY75 NAMPT ZNF675 MSR1 PDGFRB STAT1 NFATC3 MAP3K1 MALT1 BABAM2 TGFB2 SPRED1 IL9 CDIP1 SCGB1C1 FOXO3 IL1R2 SERPINB3 ICOS MMP13 FLT3LG ELANE CDHR3 INS CXCR6 HDAC9 PRDM1 GHSR CD74 MKI67 NOS2 CCL1 BPIFB1 BMP4 TACR1 NCR3 C8B PIK3R2 ANXA3 VCAM1 CD80 PTGS1 IL22 GSK3B FLNA IL1A ATF2 IL7R ITCH IL17C SH2B2 PRTN3 NFAM1 PPIA PODXL KRT19 APOA1 PELI2 ASCL3 C3AR1 KLK15 CMTM6 ALOX5 PECAM1 CXCL6 IFNA2 SELENBP1 PLA2G2E IL1RN JAK2 TNFRSF1B IPO8 DNAJC8 FN1 PLCB2 CMTM3 MAPK9 NFKBIA NR3C1 GDF2 AGT MUC4 NR2F6 MDK INHA GRIA2 PLA2G2D PTGES IL2RA TNFRSF19 SECTM1 IL10 IL3RA FLT4 IFNE CEBPB LTC4S DCX CCND2 JUN LAMA5 CCR1 CBL IL16 LTF SLURP1 CCL3 RHOA UBE2D2 IFNW1 TNFAIP3 TLR7 ITGB6 JUNB LCK TAB3 BMP15 TNFSF15 TNFSF11 ICAM1 IL12A NFKBIB DUOX1 LYPD2 CD3G IFNB1 SYK CCRL2 CCL24 TRAF3IP2 SCUBE1 CCR8 SRC IRAK4 ITGB2 BARX2 MUC2 ADIPOQ PLA2G5 LIF PYDC1 EBI3 IFNA5 MARCO PIK3R1 BCAN ANGPT1 NLK SHH VEGFC CDKN1A THBS1 KLK1 FAM3B GDF3 NLRP3 PTX3 TNFAIP6 OLFM4 CTLA4 FURIN FRZB CEBPD TNF F2R TAB1 CD163 CNTFR CLDN5 TGM2 ZAP70 TWIST1 NFE2L1 TRAF6 MMP2 FAS VPS45 TP63 ANXA1 GDF5 IKBKB CXCL3 F2 IL18 C7 ECSIT KRAS MYH11 PLP2 EREG CD2 IL12B PIK3CA CD46 TP53 LBP PLCB3 CXCL5 ORM2 CALR TREM2 MAP3K3 LILRB1 INHBA IFNL2 PROCR S100A9 DOK2 CMTM5 GAL IL2RB RBM4 BLNK CXCR2 TFF3 CFHR1 CMTM1 MAP2K2 IFNA7 MAG SPINK1 ABCB1 TRAP1 CSF1 IL21 HSPB2 MAPK8 RPS6 IFNA8 NPY RAC1 NFRKB CREBBP MAPKAPK2 FES TNFSF13 GREM2 P2RX7 LTA4H PRKCD TNFSF14 MAPK11 IFNK CCL25 MGP KDR REG3G FOS TBXAS1 CD40LG TPST1 MAPK1 GDF11 CCND1 NFKB1 CISH DLX1 IL23R TUBA1B ITGB1 CCL16 HTR3A SAA4 AHSG PDGFD TNFSF8 STAT3 ALOX5AP LTB SOCS5 CKLF ORM1 NDST1 MAP3K7 KNG1 BPIFA1 TNFRSF9 EDA2R GAB2 TF BAD ERMAP PRG2 MAP2K4 IL6ST ADRB2 SCGB1A1 CCL28 TNFRSF4 FASLG IL18RAP FPR2 TNFRSF1A ADRB1 CPA3 H4C3 LAMB1 STAT4 CASP1 RAPGEF1 CCL13 CX3CL1 CCR4 F3 AQP3 CCR3 BMP10 PTGIS CDO1 TNFSF4 SOCS2 CD79A TSLP IRAK1 EGFR BCL2A1 C4BPB NOX4 INPP5D PRKCZ TBP SLPI YWHAZ IL1RAPL2 OBP2A BMP7 NEUROD1 HEMGN TLR2 IRF1 SAAL1 HBEGF IL17RA MBL2 C5 LEFTY1 FGF10 CD40 HDAC1 BMP2 IFNAR1 IL36R LRP8 CCL26 CD180 DCN IL24 IL25 WNT16 NMI CDK9 CXCR3 CMTM4 CD274 HRAS APOA4 OSM BMP5 TRPV1 ZFP36 BDKRB1 MAPT CEBPA CXCL13 NRG1 CXCR1 INHBB IL7 IL19 IL5 MMP11 IL10RA SIGIRR TIMP1 TNFRSF14 IL23A CCR5 HMOX1 SERPING1 CMTM2 AGTR1 PTPRC MYD88 ACE2 CXCL8 IFNG CYBB C8A REG1A IL5RA CR2 HCK CACNA2D1 ARX RIGI NFX1 PTGFR CFHR5 PXMP2 PLCG2 TNFRSF18 AZU1 IL6R TMPRSS2 APOL2 TGFB1 APCS PTPN6 MMP1 RELA CX3CR1 RYR1 PIK3CG TLR5 MEFV IL6 COL2A1 PTPN11 AGER BTK CXCL10 IL13 MAP3K2 CCL17 KIT ELF3 IRS2 TNFSF10 CER1 SERPINA1 ADORA2A STAT5B PPBP RETN BDKRB2 C3 GRN IL2 IFNL1 IL18R1 CCL7 IL27 UBE2N TLR4 FOXJ1 TLR3 IL33 MRC1 RCAN1 CRLF1 MAP2K6 ZMYND15 TYK2 NLRP12 C1QC IK ABCF1 BMP1 BMPR1B HAVCR2 LAMC2 IL21R IL1RAP CCK IL12RB2 BIRC5 IL22RA1 PRKCA TNFSF12 PDE4D IL1R1 RPS6KB2 ERBIN CCL8 JAK1 CCL2 PLCD1 CDKN1B PTN CHRNA7 C1R GAP43 C9 PDGFC MAPK3 IL9R IFNA1 TIMP2 C6 GATA3 PLA2G7 NAPSA CD300E ATRN COL1A2 OLR1 IFNA6 IFNA16 CXCL17 IL12RB1 CCL5 BMP3 KRT17 CCL20 LEP KRT1 STAB1 SOD1 BCL2 AREG REL SOX11 AIMP1 SFTPA2 CFTR CYP26B1 MYC LEPR IL13RA2 SIVA1 PRDX5 HDAC5 PTEN STAT6 BCL6 HES6 GDF6 CHST4 FCER1A CASC3 IFIH1 CHGA FABP4 TAB2 F2RL1 PLCB4 HPGDS KLK14 LEFTY2 SHC1 LAMB2 CCR9 AOC3 ENPP3 TXLNA CAPS IFNAR2 TMSB4X GRB2 VIP PLA2G4C SPN GDF15 CCR6 GAK GUK1 SPP1 KRT5 TLR10 LTB4R IKBKG CXCL14 MC2R CCL21 CCL4 PDGFA RPS6KB1 FLT1 SOCS3 DCLK1 PARP4 IL17A VEGFA TNFRSF25 AOAH SPRED2 IL15RA TIRAP CFI COL1A1 IL17B TRAF3 IBSP SQSTM1 SELE IL18BP EPO CD86 DEFA5 IRF3 ACKR1
Column: 12967_2022_3345_MOESM2_ESM.xlsx-Sheet1-A2M

Paper: PMC8931785
